Paper: PMC9992521
Source: Rummagene, which extracts columns of genes from supplementary tables. Genes are given as human symbols even where the study used another organism, and not in the table's order.

Column: 41598_2023_30862_MOESM1_ESM.docx-5-Gene
Caption: in this paper. All datasets used are from public websites: http://csse.szu.edu.cn/staff/zhuzx/Datasets.Html29 and https://github.com/Pengeace/MGRFE-GaRFE25. Table **S1**  Supplementary Information
Genes (10): CEMP1 COL4A1 DPP7 FOXA1 ITGAX ITGB4 MUC1 PA2G4 PCMT1 SYNJ1
